Paper: PMC4002434 (part 4 of 5)
Source: Rummagene, which extracts columns of genes from supplementary tables. Genes are given as human symbols even where the study used another organism, and not in the table's order.

Column: pone.0095875.s014.xls-cmpExprsSC_NOR_9-down
Caption: were identified in the BA9 and BA24 regions of BP, respectively (Table S2 and **Table S5**)  Differentially expressed genes in different comparisons.(XLS)  Click here for additional data file
Genes (291): ABCA2, ABCC12, ADAM28, ADAMTS19, ADAMTS4, ADAMTS7, ADARB2, ADCK1, ADRA1D, AIF1, ALPK3, ANKMY1, ANLN, APBB1IP, APOC2, ARC, ARSA, ASPDH, ATP10B, AZGP1, BCHE, BDNF, BEND4, BEST1, BIN2, BOK, C1QC, C1QTNF2, C3, CA14, CAPN3, CARNS1, CD22, CDC42EP1, CDC42EP2, CDH19, CDH24, CDK18, CDKN1C, CDR2L, CERCAM, CHADL, CHEK1, CLDN11, CLEC14A, CLEC2L, CMKLR1, CMTM5, CNDP1, CNP, CNTN2, COL4A5, COL9A2, CORT, CPNE2, CRHBP, CRTAC1, CSF1R, CUEDC1, CYB5R2, CYBB, CYTH4, DBNDD2, DENND1C, DLL3, DLX1, DNAH17, DNAJB5, DOCK10, DOCK8, DPYSL5, DUSP2, DUSP6, EBF4, EGR1, EGR4, ELOVL1, ENDOG, ENOSF1, ENPP2, EPHB3, ERBB3, ERMN, ETV5, EVI2A, FAM131C, FLRT1, FOLH1, FOLR2, FOXQ1, FREM1, FUT4, GAB3, GAD1, GJA4, GJC2, GLDN, GNG10, GPD1, GPIHBP1, GPR3, GPR34, GPR37, GREB1L, GREM1, GTF2IRD2, HACD1, HAPLN2, HHIP, HLA-DMB, HR, HS3ST4, HSPA12B, HSPA2, HTR2C, IL18, INPP5J, ITGA2, KCNAB3, KCNH8, KLK6, KNCN, KYAT3, LBH, LDB3, LGI2, LHX6, LIMS2, LIPA, LIPE, LMTK1, LPCAT2, LRP2, LRRC56, LST1, LTC4S, MAG, MAGIX, MAL, MARCHF4, MBP, MCHR1, MDH1B, MFNG, MGAT5, MICALL1, MINAR1, MOBP, MOG, MPEG1, MS4A7, MSC, MYADML2, MYL3, MYO1D, N4BP3, NACAD, NALF2, NDE1, NECTIN1, NEUROD6, NFE2L3, NFKBIE, NINJ2, NKD1, NKX6-2, NOG, NPHS1, NPY, NR4A1, NSDHL, NT5C, NTN5, NXPH3, OAZ3, OCEL1, OLFML3, OPALIN, P2RY12, P2RY13, PACC1, PACSIN3, PAQR6, PARVG, PCP4L1, PCSK6, PDE11A, PDE6B, PENK, PLD5, PLEKHG3, PLEKHH1, PLLP, PLP1, PLPP2, PLPPR1, PLXNB3, PNPLA3, POLR2J3, PPP1R14A, PRIMA1, PRKCQ, PRR18, PRR5L, PRSS27, PTAFR, PTGS1, RASAL1, RASGRP3, RASSF5, RBM3, RELL2, RELN, RENBP, RERGL, RGS10, RHBDL2, RHOG, RNASE1, RNF125, RNF128, RNF212, RTKN, RUNX2, S1PR5, SCD, SDHAF1, SELENOP, SELPLG, SEMA3E, SEMA3G, SEMA4D, SEPTIN4, SH3TC2, SLC15A3, SLC16A11, SLC31A2, SLC32A1, SLC38A5, SLC67A1, SLC7A4, SLC7A6OS, SNRPN, SOX10, SPATA2L, SPHKAP, SPRY4, SST, ST18, SYK, TAC1, TBC1D2, TF, THOC5, TLR5, TMC6, TMC7, TMC8, TMCC3, TMEM119, TMEM121, TMEM125, TMEM144, TMEM63A, TMEM86A, TMEM88, TNFSF10, TPPP3, TPRN, TRMT61B, TRPC3, TRPC6, TSPAN15, TTYH2, TUBA1A, TYMS, USH1C, VAMP8, VAX1, VGF, VIP, VRK2, VWC2, WAS, WDFY4, WDR86, ZDHHC9, ZNF229, ZNF385D, ZNF536, ZNF593

Column: pone.0095875.s014.xls-cmpExprsSC_NOR_24-up
Caption: were identified in the BA9 and BA24 regions of BP, respectively (Table S2 and **Table S5**)  Differentially expressed genes in different comparisons.(XLS)  Click here for additional data file
Genes (1710): A2ML1, AASS, ABCA1, ABCB7, ABCC9, ABCD2, ABCD4, ABHD3, ABHD4, ABHD5, ACAA2, ACACB, ACAD11, ACADL, ACADS, ACAP2, ACBD5, ACBD7, ACKR3, ACO1, ACOT1, ACOT11, ACOX2, ACP6, ACSBG1, ACSF2, ACSL5, ACSM5, ACSS1, ACSS3, ACTL6A, ADA, ADA2, ADAMTS17, ADAMTS4, ADAMTS9, ADARB2, ADCY4, ADCYAP1R1, ADD3, ADGRA3, ADGRG1, ADGRL4, ADGRV1, ADI1, ADORA2B, ADRA1A, AFF1, AGAP9, AGO2, AGPAT5, AGT, AGTRAP, AHCYL1, AHNAK, AK3, AK4, AKAP12, AKAP7, AKR1C3, ALDH1L1, ALDH2, ALDH3B1, ALDH4A1, ALDH6A1, ALDH7A1, ALDH9A1, ALMS1, AMER2, AMOT, ANGPTL4, ANKAR, ANKHD1-EIF4EBP3, ANKIB1, ANKRD18A, ANKRD26, ANKRD30BL, ANKRD36, ANKRD36B, ANKRD40, ANKRD44, ANLN, ANO6, ANOS1, ANP32B, ANTXR1, ANTXR2, ANXA5, ANXA9, AP3B1, APC, APCDD1, APOBEC3A, APOBEC3F, APOE, APOL6, APOLD1, APPL2, AQP1, AQP4, ARAP1, ARAP2, ARHGAP19, ARHGAP29, ARHGAP31, ARHGAP42, ARHGAP5, ARHGAP6, ARHGEF1, ARHGEF10, ARHGEF26, ARHGEF40, ARHGEF6, ARID5A, ARL17A, ARL6IP6, ARL9, ARRDC3, ARRDC4, ARSF, ARSJ, AS3MT, ASAP3, ASB14, ASCL1, ASF1A, ASPA, ASTN2, ATAD2B, ATAD3C, ATF7, ATL3, ATOH8, ATP10D, ATP11A, ATP11C, ATP13A4, ATP13A5, ATP1A2, ATP1B2, AXL, AZGP1, BACH1, BAG3, BARD1, BATF2, BAZ1A, BAZ2B, BBOX1, BBX, BCAN, BCAR3, BCAS1, BCAT2, BCCIP, BCHE, BCL10, BCL2, BCL2L11, BCL2L12, BCL3, BCL6, BCL6B, BDH2, BEND7, BEST1, BEST3, BGLAP, BHMT2, BLM, BLOC1S5, BMP1, BMP7, BMPR1B, BNIP2, BOC, BPTF, BRAF, BRCA1, BRIP1, BROX, BRWD3, BTBD17, BTBD7, BTN2A2, C1QTNF3, CA2, CABLES1, CABP4, CACHD1, CALCOCO2, CALCRL, CAMKMT, CAPG, CAPN2, CARD8, CARHSP1, CARMIL1, CASKIN2, CASP4, CASP6, CASP7, CASTOR1, CAT, CBS, CCAR1, CCDC102A, CCDC102B, CCDC120, CCDC122, CCDC144A, CCDC146, CCDC148, CCDC152, CCDC159, CCDC160, CCDC163, CCDC18, CCDC191, CCDC30, CCDC50, CCDC66, CCDC7, CCDC8, CCDC85C, CCDC88A, CCNG2, CCNI2, CCNL1, CCNT1, CD109, CD22, CD248, CD302, CDC14A, CDC14B, CDC42EP1, CDC42EP4, CDCA7L, CDH20, CDH3, CDH4, CDH5, CDK19, CDK2, CDK3, CDK5RAP3, CDK6, CDKL3, CDKN1A, CDKN2B, CDKN2C, CEACAM19, CEBPD, CENPB, CENPC, CENPE, CEP112, CEP128, CEP192, CEP290, CEP350, CEP44, CETN3, CFAP53, CFAP70, CFH, CGN, CGNL1, CHD7, CHD9, CHDH, CHI3L1, CHIC2, CHRDL1, CHST14, CHST3, CHST6, CHSY1, CIB1, CIP2A, CKMT2, CLDN10, CLEC2D, CLU, CMTM5, CMTM7, CMYA5, CNKSR3, CNN3, CNTFR, CNTLN, CNTRL, COL11A1, COL28A1, COL4A3, COL4A4, COL4A5, COL9A1, COLEC12, COMT, COX6B2, CPAMD8, CPM, CPNE2, CPNE3, CPT1A, CPT2, CRB1, CRB2, CREB5, CRISPLD1, CRISPLD2, CRX, CRYAB, CRYBG3, CRYL1, CSDC2, CSPG4, CSPP1, CSRP1, CTDSP1, CTDSP2, CTNNA1, CTPS2, CTSH, CWC22, CXCL16, CYBRD1, CYP11A1, CYP27A1, CYP2J2, CYP2U1, CYP4V2, CYP7B1, DAAM2, DAPK2, DBX2, DCHS1, DCHS2, DDAH1, DDAH2, DDIT4, DDIT4L, DDO, DDR1, DDR2, DDX31, DDX59, DDX60, DECR1, DENND2A, DENND2B, DHFR, DHTKD1, DIAPH2, DIAPH3, DIO2, DLG5, DLL1, DNAAF11, DNAAF4, DNAH7, DNAJC15, DNALI1, DND1, DNHD1, DNMBP, DNMT3B, DOCK1, DOCK11, DOCK5, DOCK6, DOCK7, DPF3, DPY19L3, DPY19L4, DRC11, DRC8, DSC2, DSC3, DSE, DST, DTNA, DTX3L, DUXA, DYNC2H1, DZIP1, EBF4, EBLN2, ECHDC2, ECI2, EDA, EDN1, EDNRA, EDNRB, EFCAB14, EFEMP1, EFEMP2, EFHD1, EFNA1, EFNB1, EFS, EGFR, EGLN3, EHD2, EHMT1, EIF4EBP1, EIF4EBP3, ELF1, ELOVL2, ELOVL5, ELOVL7, ELP4, EMILIN2, EMP1, EMP2, EMP3, EMX2, ENAH, ENKUR, ENPEP, ENPP1, ENTPD2, ENTREP1, EPB41, EPB41L5, EPHX1, EPHX2, EPOR, EPS8, ERBB2, ERBB3, ERBIN, ERLIN2, ERMN, ERVV-1, ESF1, ETAA1, ETNPPL, EVA1B, EXD1, EYA1, EYA2, EZH2, EZR, F3, FABP7, FAH, FAM107A, FAM107B, FAM111A, FAM114A1, FAM120C, FAM151B, FAM153A, FAM167A, FAM168A, FAM171B, FAM181B, FAM199X, FANCC, FARP1, FAS, FAT1, FAT4, FBXL7, FBXO15, FBXO30, FBXO48, FBXO8, FBXW4, FCAR, FCHSD1, FCHSD2, FERMT2, FERMT3, FES, FGD4, FGD6, FGF1, FGF11, FGF17, FGF2, FGFR2, FGFR3, FGFRL1, FGR, FHDC1, FIGN, FKBP10, FKBP14, FKBP5, FLACC1, FLT1, FMNL2, FMO5, FNBP1, FOXH1, FOXM1, FOXN2, FOXO1, FOXO4, FRAT1, FREM2, FRMD5, FRMD8, FRS2, FRYL, FSIP1, FSTL1, FTL, FUBP3, FUT2, FYCO1, FYN, FZD5, GAB1, GAB2, GAB3, GABPB2, GABRG1, GADD45A, GADD45B, GADD45G, GALM, GALNT10, GAN, GAREM2, GASK1A, GASK1B, GATAD2A, GATM, GBGT1, GBP1, GCNT2, GDF11, GFAP, GFRA1, GGACT, GIMAP7, GJA1, GJB6, GKAP1, GLI3, GLIPR1L2, GLIS2, GLIS3, GLUD1, GLUL, GM2A, GMNN, GMPR, GNA12, GNA13, GNA14, GNAI3, GNG12, GNG5, GOLGA4, GOLGA6L10, GOLGA6L9, GOLGB1, GOLIM4, GPAM, GPANK1, GPATCH2, GPC5, GPD2, GPER1, GPIHBP1, GPM6B, GPNMB, GPR137B, GPR143, GPR146, GPR153, GPR161, GPR17, GPR37L1, GPR4, GPR75, GPR82, GPRC5B, GPSM2, GPT2, GRAMD1C, GRAMD2B, GRIN2C, GRIN2D, GSTM5, GTF2A1, GTF2H2, GXYLT1, H1-2, H2AC6, H4C3, H6PD, HADHB, HAP1, HAT1, HAUS3, HAUS6, HBA1, HBA2, HBB, HBP1, HDAC1, HEATR4, HEATR5A, HELZ2, HEPACAM, HEPH, HERC5, HES6, HEYL, HFM1, HHIPL1, HHLA2, HIF3A, HIGD1B, HIP1, HIP1R, HIPK2, HIPK3, HMGB2, HMGN3, HMGN5, HMOX1, HNMT, HNRNPF, HOGA1, HPR, HSD17B13, HSD17B6, HSD3B7, HSDL2, HSPA1A, HSPA1B, HSPB1, HTR1F, HTRA1, HVCN1, HYAL2, HYDIN, ICAM1, ID4, IFI16, IFI30, IFIH1, IFIT2, IFITM2, IFITM3, IFNLR1, IFT74, IFT88, IGDCC4, IGSF11, IKZF2, IKZF5, IL17D, IL17RB, IL17RD, IL20RA, IL32, IL33, IL4R, IL6R, IL6ST, INHBB, INPPL1, INTU, IQCK, IQGAP1, IRAG1, IRAK1BP1, IRAK3, IRAK4, IRF1, IRF7, ISCA2, ITGA6, ITGA7, ITGAV, ITGB5, ITGB8, ITPKB, ITPKC, ITPR2, ITPRID2, ITPRIP, ITSN1, ITSN2, IZUMO4, JMJD1C, JMJD6, JMJD7, JUP, KANK1, KAT2B, KATNA1, KATNAL2, KCNA7, KCNE4, KCNJ10, KCNJ16, KCNMB3, KCNN3, KCTD14, KCTD15, KCTD3, KDM3A, KDM5A, KDM6A, KHNYN, KIAA0040, KIAA1614, KIAA1755, KIF13A, KIF13B, KIF16B, KIF1C, KIF20B, KIF27, KIF5A, KIF5B, KIF7, KLF12, KLF15, KLF3, KLF7, KLHL15, KLHL24, KLHL41, KLHL5, KLKB1, KLLN, KLRC3, KLRD1, KMT2A, KMT2C, KPNA5, KRABD2, KRCC1, KREMEN1, KRR1, KSR1, KTN1, L1TD1, LAMA1, LAMA3, LARS2, LAYN, LCA5, LEPROT, LFNG, LGALS3, LGALS3BP, LGR4, LHFPL3, LHPP, LHX2, LIFR, LIMD1, LIMK2, LIMS1, LITAF, LIX1, LIX1L, LLGL1, LMAN1, LMNB1, LMOD3, LNPEP, LOXL2, LPAR1, LPIN3, LPL, LRAT, LRATD2, LRIG1, LRP10, LRP4, LRRC1, LRRC32, LRRC34, LRRC37A2, LRRC39, LRRC3B, LRRC8A, LRRCC1, LRRIQ1, LTBR, LUC7L3, LY6G5C, LYAR, LYN, LYPD1, LYZ, MAB21L3, MACC1, MACF1, MAGT1, MAL, MAML2, MAN1A2, MAOA, MAP1LC3C, MAP3K1, MAP3K2, MAP3K6, MAP3K8, MAP4, MAP4K4, MAPK4, MAPKAPK2, MAPKAPK3, MAPRE1, MARCHF3, MARCKSL1, MASP2, MAVS, MBNL3, MBP, MCC, MCCC2, MCF2L2, MCL1, MCM5, MCM7, MCM8, MCRIP2, MDFI, MDFIC, MDK, MED13, MEGF10, MEGF11, MEIS1, MERTK, METRN, METRNL, MEX3A, MFAP3L, MFGE8, MGA, MGAT4C, MGST1, MICALL1, MID1, MID1IP1, MIER3, MINDY1, MINDY2, MKLN1, MKNK2, MLC1, MLKL, MMP14, MMP16, MMP28, MNDA, MNS1, MOBP, MOV10, MPHOSPH9, MPST, MRO, MSI1, MSI2, MSN, MSTN, MT1E, MT1F, MT1G, MT1M, MT1X, MT2A, MT3, MTA2, MTMR10, MTSS2, MTUS1, MUC20, MUC6, MVP, MXD4, MXI1, MYBPC1, MYD88, MYH14, MYH3, MYL3, MYO10, MYO6, MYOM1, MYORG, MYRIP, MYT1, N4BP2, NACC2, NAIP, NANOS1, NAPRT, NASP, NBEAL1, NBPF10, NBPF14, NBPF9, NCKAP5, NCOA2, NDRG1, NDRG2, NEB, NEBL, NECTIN2, NEDD1, NEDD4, NEK1, NEK3, NEK5, NEK6, NEK7, NEK8, NEO1, NF2, NFATC1, NFATC4, NFE2L2, NFIA, NFKB2, NFKBIZ, NHERF1, NHS, NHSL1, NID1, NINL, NIPBL, NKAIN3, NKAIN4, NKAPL, NKTR, NKX6-2, NLRC5, NLRP12, NMB, NMI, NOSTRIN, NOTCH1, NOTCH2, NPAS3, NPFF, NPHP1, NPL, NQO1, NR2E1, NSRP1, NT5DC2, NT5E, NTRK2, NTSR2, NUAK2, NUDT13, NUP37, NUPR1, NWD1, NXN, NXT2, NYNRIN, OAF, OAS3, OFD1, OGFRL1, OLFM2, OLIG1, OLIG2, OMA1, OPALIN, OPHN1, ORAI3, OSBPL11, OSGIN1, OSMR, OTUD6A, OTUD7B, OXTR, P2RX7, P2RY14, P4HA1, PADI2, PAIP2B, PALLD, PAPLN, PAPPA2, PAQR6, PAQR8, PARD3, PARD3B, PARP14, PARP4, PARP9, PATZ1, PAX6, PAXBP1, PBX3, PBXIP1, PCDH15, PCDHB4, PCDHB9, PCDHGA11, PCDHGA12, PCDHGC3, PCF11, PCK2, PCSK5, PCTP, PDE4B, PDE8A, PDGFRA, PDGFRB, PDK4, PDLIM4, PDLIM5, PDPN, PDZD8, PEAR1, PELI2, PEX11A, PGAM2, PGF, PGM3, PHACTR4, PHETA2, PHF10, PHF19, PHF21A, PHF3, PHF8, PHGDH, PHIP, PHKA1, PHLDB1, PHLPP1, PHYHD1, PI15, PIGA, PIGR, PIH1D2, PIK3C2A, PIK3CA, PIPOX, PIR, PIRT, PITPNC1, PKN3, PKP4, PLA2G5, PLAAT3, PLAAT4, PLAC9, PLCB3, PLCD1, PLCD4, PLCG1, PLD2, PLEKHA7, PLEKHB1, PLEKHF1, PLEKHF2, PLEKHG1, PLEKHG4B, PLEKHH2, PLEKHO2, PLIN1, PLIN2, PLIN3, PLIN5, PLK4, PLOD2, PLPP3, PLPP4, PLSCR1, PLSCR4, PLTP, PLXNB1, PLXNB2, PLXNB3, PMP2, PMP22, PNISR, PNN, PNP, PNPLA8, POC1B, POC5, POFUT3, POGLUT3, POLA1, POLD1, POMT2, PON2, POU2AF1, POU2F1, POU3F2, PPARA, PPFIA1, PPIG, PPIL4, PPIL6, PPP1R13L, PPP1R1B, PPP1R3B, PPP1R3C, PPP1R3D, PPP1R3G, PPP4R2, PRDM16, PRELID3B, PREX1, PREX2, PRIM2, PRKD1, PRKD2, PRKD3, PRKX, PRODH, PROX1, PRPF38A, PRPF38B, PRR5L, PRRX1, PRSS35, PRX, PSAT1, PSKH1, PSTPIP2, PTAR1, PTCH1, PTGR2, PTH1R, PTK6, PTN, PTPN12, PTPN13, PTPN21, PTPRC, PTPRZ1, PTTG1IP, PUM3, PYGL, PYGM, PYROXD2, QKI, QSER1, RAB13, RAB20, RAB27A, RAB30, RAB31, RAI14, RANBP3L, RAPGEF3, RAPGEF4, RARG, RARRES2, RASSF2, RASSF8, RAVER2, RBBP6, RBBP8, RBCK1, RBKS, RBL1, RBM15, RBM28, RBM38, RBM41, RBMS2, RBMS3, RDH10, RDX, REL, RELL1, RERG, REV3L, REXO2, RFLNB, RFTN2, RFX2, RFX4, RFXANK, RGMA, RGR, RGS20, RGS9, RHBDD1, RHBDF1, RHBDL2, RHD, RHOBTB3, RHOC, RHOJ, RHOQ, RHOU, RHPN2, RIDA, RIF1, RIGI, RIN2, RIN3, RIT1, RMDN1, RNASEL, RNF135, RNF182, RNF212, RNF213, RNF43, RNPC3, RNPEPL1, RO60, ROBO1, ROBO3, ROCK1, ROM1, RORA, RORB, RP2, RPGR, RPL18A, RPL21, RPL28, RPL37, RPS18, RPS19, RPS26, RPS27, RPS6, RRBP1, RREB1, RXRA, RYR1, RYR3, S100A1, S100A13, S100A16, S100B, S1PR1, S1PR3, SAFB2, SALL1, SALL2, SALL3, SAMD4A, SAMD4B, SAMD9L, SASH1, SASS6, SBF2, SBNO2, SCAF11, SCAMP2, SCARA3, SCD, SCLT1, SCN11A, SCN9A, SCRG1, SCRIB, SCUBE3, SDC2, SDC4, SDF2L1, SDS, SDSL, SEC14L1, SELENBP1, SELENOP, SELL, SEMA3D, SEMA4B, SENP7, SEPTIN10, SEPTIN4, SERINC5, SERP1, SERPINB6, SERPINE2, SERPINH1, SESN2, SESN3, SFXN5, SGK3, SGO2, SGPL1, SH3BP2, SH3BP4, SH3PXD2B, SH3TC1, SH3TC2, SHANK1, SHC1, SHISA6, SIRT4, SIX5, SKA1, SKP2, SLC11A1, SLC12A7, SLC13A5, SLC14A1, SLC15A2, SLC16A1, SLC16A3, SLC16A9, SLC1A2, SLC1A3, SLC22A3, SLC22A4, SLC25A18, SLC25A20, SLC25A34, SLC25A41, SLC25A48, SLC26A2, SLC28A2, SLC2A10, SLC2A4RG, SLC30A10, SLC35A3, SLC35D2, SLC38A12, SLC38A3, SLC39A1, SLC39A12, SLC41A1, SLC43A3, SLC44A2, SLC44A3, SLC4A11, SLC4A4, SLC4A5, SLC6A11, SLC6A12, SLC7A10, SLC7A11, SLC7A2, SLC7A6OS, SLC9A9, SLCO1A2, SLCO1C1, SLCO4A1, SLFN13, SLFN5, SLITRK2, SMAD5, SMAD6, SMARCA5, SMARCC1, SMARCD2, SMC1A, SMC3, SMC4, SMC5, SMC6, SMN1, SMO, SMOC1, SMOX, SMTN, SMURF2, SNAP23, SNTA1, SNTB1, SNX33, SOAT1, SORBS1, SORBS3, SOS2, SOX10, SOX2, SOX21, SOX5, SOX6, SOX8, SOX9, SP1, SP110, SP140, SPAG9, SPART, SPATA13, SPATA6, SPDL1, SPDYA, SPDYE3, SPON1, SPR, SPSB2, SQOR, SREK1, SRGAP1, SRSF11, SSPN, ST18, STAC3, STAG1, STAG2, STARD8, STK10, STK17B, STK3, STK33, STK38, STOM, STON1, STON2, STOX1, STXBP4, STYX, STYXL1, SUCLG2, SYCP2, SYNC, SYNM, SYNPO2L, SYTL4, TAF1D, TAF3, TANC1, TAOK1, TAP1, TAPBPL, TAX1BP3, TBC1D16, TBL1X, TBX3, TBXA2R, TCAF2, TCAP, TCEA1, TCEAL9, TCF12, TCF7L1, TCF7L2, TCFL5, TCP11L2, TCTN1, TEAD1, TEAD2, TEAD3, TEP1, TET1, TET2, TEX9, TFEB, TGFA, TGFB2, TGFB3, TGFBR3, TGIF1, TGIF2, THAP9, THBS4, THNSL2, THOC2, THSD1, TIMP1, TIMP3, TIMP4, TIPARP, TJP1, TJP2, TLCD1, TLCD2, TLR2, TLR4, TMBIM1, TMCO4, TMEM100, TMEM123, TMEM150A, TMEM176A, TMEM176B, TMEM212, TMEM218, TMEM220, TMEM255A, TMEM39A, TMEM47, TMEM94, TMEM98, TMPRSS5, TMT1A, TMTC2, TNFAIP3, TNFRSF10D, TNFRSF1A, TNFRSF6B, TNFSF13, TNIK, TNIP2, TNR, TNS2, TNS3, TNXB, TOB2, TOX3, TP53, TP53BP2, TP53I3, TP53INP1, TP53INP2, TPCN1, TPD52L1, TPP1, TRAF3IP2, TRAF4, TRIL, TRIM21, TRIM25, TRIM47, TRIM5, TRIM56, TRIM7, TRIP11, TRIP4, TRIP6, TRMT13, TRPM3, TRPS1, TRPV1, TSHZ1, TSPAN11, TSPAN12, TSPAN6, TTC38, TTLL4, TTPA, TTYH2, TUBB2B, TUBB6, TULP3, TUT1, TUT4, TUT7, TXNIP, UACA, UBXN2A, UCN, UEVLD, UNC13C, UNC13D, UNC93B1, UNG, UPF3B, USP24, USP3, USP38, USP40, USP49, USP54, USP6, VAMP3, VAMP5, VANGL2, VAV3, VCAN, VEGFA, VEZF1, VRK2, VSIG1, VSIG10, WASF2, WDFY2, WHRN, WIF1, WIPF1, WIPI1, WIZ, WLS, WNK1, WNT7B, WSCD1, WWC3, WWTR1, XAF1, XKR9, XPNPEP3, XRCC3, XYLB, YAP1, YBX3, YES1, ZBED6, ZBTB10, ZBTB12, ZBTB16, ZBTB20, ZC3H12C, ZC3H13, ZC3H8, ZC3HAV1, ZCCHC24, ZCWPW2, ZDHHC11, ZDHHC2, ZEB1, ZEB2, ZFC3H1, ZFHX4, ZFP2, ZFP36, ZFP36L1, ZFP36L2, ZFP37, ZFYVE21, ZGLP1, ZHX2, ZHX3, ZIC1, ZIC2, ZIC4, ZIC5, ZMAT1, ZMYND12, ZNF107, ZNF114, ZNF117, ZNF160, ZNF17, ZNF181, ZNF20, ZNF200, ZNF208, ZNF217, ZNF22, ZNF24, ZNF268, ZNF274, ZNF28, ZNF292, ZNF300, ZNF302, ZNF326, ZNF334, ZNF37A, ZNF383, ZNF397, ZNF420, ZNF423, ZNF43, ZNF432, ZNF438, ZNF462, ZNF468, ZNF471, ZNF480, ZNF483, ZNF492, ZNF516, ZNF518A, ZNF521, ZNF525, ZNF532, ZNF534, ZNF543, ZNF548, ZNF552, ZNF556, ZNF577, ZNF578, ZNF594, ZNF599, ZNF608, ZNF616, ZNF618, ZNF619, ZNF620, ZNF621, ZNF624, ZNF652, ZNF654, ZNF662, ZNF664, ZNF665, ZNF680, ZNF69, ZNF701, ZNF709, ZNF710, ZNF761, ZNF765, ZNF766, ZNF775, ZNF790, ZNF799, ZNF81, ZNF823, ZNF83, ZNF841, ZNF844, ZNF846, ZNF85, ZNF850, ZNF879, ZNF880, ZNRF3, ZRSR2, ZSWIM6

Column: pone.0095875.s014.xls-cmpExprsSC_NOR_24-down
Caption: were identified in the BA9 and BA24 regions of BP, respectively (Table S2 and **Table S5**)  Differentially expressed genes in different comparisons.(XLS)  Click here for additional data file
Genes (1699): AACS, AAGAB, AARSD1, AASDHPPT, ABCC12, ABCG4, ABHD12B, ABHD16A, ABLIM2, ACAD9, ACAT2, ACE, ACHE, ACLY, ACOT7, ACOT8, ACOX3, ACP2, ACSL4, ACTA2, ACTC1, ACTL6B, ACTN1, ACTN2, ACTR10, ACTR1B, ACTR3B, ACVR1C, ADAM11, ADAM19, ADAM23, ADAMTS19, ADAMTS3, ADAMTS5, ADAMTS8, ADARB1, ADCK2, ADCY1, ADCY7, ADCYAP1, ADD2, ADGRG6, ADO, ADORA3, ADRA1D, ADSS2, AFF2, AFG3L2, AGBL4, AGK, AGMAT, AHNAK2, AHRR, AIF1, AK5, AKAP11, AKAP5, AKR1A1, AKR1B1, AKR1C1, AKR1C2, AKR1E2, ALAS1, ALDH1A2, ALDOA, ALKBH6, AMDHD2, AMER3, AMIGO1, AMIGO2, AMPH, ANKMY1, ANKMY2, ANKRD33B, ANKRD34C, ANKRD46, ANO3, ANXA11, ANXA6, AOC3, AP1S1, AP2A2, AP2B1, AP2M1, AP2S1, AP3B2, APBA2, APBB1, APLP1, APP, ARC, ARF5, ARG2, ARHGAP20, ARHGAP36, ARHGAP44, ARHGDIG, ARHGEF2, ARHGEF3, ARHGEF9, ARK2C, ARL10, ARL15, ARL4D, ARL6, ARMC9, ARPC5, ARPC5L, ARPP21, ASB2, ASH2L, ASL, ASNS, ATF3, ATG16L1, ATL1, ATP1A1, ATP1A3, ATP1B1, ATP1B3, ATP2B1, ATP2B2, ATP2B3, ATP5F1A, ATP5F1B, ATP5MC3, ATP6AP1, ATP6AP2, ATP6V0A1, ATP6V0B, ATP6V0C, ATP6V0D1, ATP6V0E2, ATP6V1A, ATP6V1B2, ATP6V1C1, ATP6V1D, ATP6V1E1, ATP6V1G2, ATP6V1H, ATP8A1, ATP8A2, ATP8B1, ATP9A, ATRN, ATRNL1, ATXN10, AUH, AVL9, B3GALT2, B3GALT4, B3GNT2, B3GNT4, B4GALNT1, B4GALT6, B9D1, B9D2, BABAM2, BAIAP3, BASP1, BBS12, BBS7, BCAS2, BCAS3, BCKDK, BCL11A, BDNF, BECN1, BEND4, BEND5, BET1, BEX1, BEX2, BEX5, BFSP1, BICDL1, BMAL2, BMPER, BORCS5, BRF2, BSCL2, BSN, BTBD10, BZW2, C1D, C1GALT1C1, C1QL3, C1QTNF4, C2CD2L, C3, C3AR1, CA10, CA4, CAB39, CABYR, CACNA1B, CACNA1C, CACNA1E, CACNA1G, CACNA2D2, CACNA2D3, CACNB1, CACNG2, CACNG3, CADM3, CADPS, CADPS2, CALB1, CALHM2, CALM3, CALY, CAMK1G, CAMK2B, CAMK2D, CAMKK1, CAMKK2, CAMKV, CANT1, CAP2, CASD1, CASQ1, CAVIN3, CBLN1, CBLN2, CBLN4, CCDC73, CCDC86, CCK, CCKBR, CCN2, CCNA1, CCNB1, CCNC, CCNDBP1, CCNE1, CCNH, CCT5, CCT7, CD101, CD200, CD24, CD47, CD53, CD74, CD83, CD99L2, CDC6, CDH12, CDH13, CDH18, CDH22, CDH8, CDH9, CDHR1, CDK14, CDK17, CDK20, CDK5, CDK5R1, CDK5R2, CDK5RAP1, CDT1, CEBPA, CELSR2, CENPP, CEP72, CERS6, CFAP52, CFAP74, CFL1, CGREF1, CHAF1B, CHCHD6, CHGA, CHGB, CHL1, CHML, CHMP7, CHN1, CHN2, CHPF2, CHRM1, CHRNA7, CHRNB2, CHST15, CHST2, CHSY3, CIAPIN1, CISD1, CITED2, CKMT1A, CLCN4, CLEC14A, CLEC2L, CLP1, CLSTN1, CLSTN2, CLSTN3, CLTC, CLTCL1, CLVS1, CMAS, CMC1, CMKLR1, CNIH3, CNN1, CNR1, CNST, CNTN3, CNTN4, CNTN6, CNTNAP1, CNTNAP2, COG8, COL24A1, COL26A1, COL5A2, COMTD1, COPS3, COPS4, COPS7A, COQ2, COQ3, COQ8A, CORO1A, CORO2A, CORT, COX5A, COXFA4, CPLX1, CPNE4, CPNE5, CPNE6, CPNE7, CPNE9, CPXM2, CRABP1, CREG2, CRHBP, CRHR1, CRIP1, CRTAC1, CRYM, CSF1R, CSF2RA, CSMD1, CSRNP2, CTXN3, CUTC, CX3CL1, CXADR, CYB561, CYB5R5, CYBA, CYBB, CYP26B1, CYP2E1, CYP46A1, CYP4X1, CYRIA, CYRIB, CYTH4, DAPK3, DAW1, DCAF6, DCDC2, DCK, DCLK1, DCTN1, DCTN2, DCTN3, DEGS1, DGAT2, DGKB, DGKI, DHCR24, DHPS, DHRS11, DIRAS1, DIRAS2, DISP2, DIXDC1, DLG3, DLGAP1, DLGAP2, DLK2, DLL4, DMKN, DMXL2, DNAJA3, DNAJB5, DNAJC5G, DNAJC6, DNM1, DNM1L, DNM3, DOC2A, DOCK3, DOP1B, DPF1, DPH1, DPP10, DPP6, DPY19L1, DRD1, DRD5, DRP2, DSTN, DTD1, DUSP1, DUSP12, DUSP14, DUSP2, DUSP3, DUSP5, DUSP6, DYNC1I1, DYNC1LI1, DYNLT3, E2F1, EAF1, EBNA1BP2, EBP, ECM1, ECT2, EDN3, EEF1A2, EEF1E1, EEIG2, EFNA3, EFNB3, EFR3A, EGR1, EGR3, EGR4, EHD3, EHF, EID2, EID2B, EIF2B3, EIF4A2, EIF4E1B, EIF6, EIPR1, ELAVL2, ELL3, ELMOD1, ELOVL4, EMB, ENC1, ENO2, ENPP5, ENPP6, ENSA, ENTPD3, ENTPD6, EPB41L3, EPDR1, EPHA10, EPHA3, EPHA4, EPHA5, EPHA7, EPHB6, EPHX4, ERLEC1, ETS2, ETV5, EXOC6, EXOC8, EXTL1, F12, F13A1, FABP3, FAHD2B, FAIM2, FAM131A, FAM131B, FAM135B, FAM163A, FAM171A2, FAM174A, FAM174B, FAM234B, FAM3C, FAM81A, FANCF, FARSA, FARSB, FBLN5, FBLN7, FBXL2, FBXO31, FBXO32, FBXO34, FBXO40, FBXO9, FBXW9, FCGBP, FCRLB, FDPS, FEN1, FGF13, FGF14, FGF18, FGF9, FHL2, FIBP, FIG4, FIGNL2, FKBPL, FLRT3, FLT3, FLT4, FMOD, FNDC9, FOCAD, FOLR2, FOS, FOSB, FOXC1, FRAS1, FREM1, FRMPD4, FRY, FSCN1, FSTL4, FSTL5, FTO, FUCA1, FXYD6, G3BP2, GABARAPL1, GABBR2, GABRA1, GABRA3, GABRA4, GABRA5, GABRB2, GABRB3, GABRD, GABRG2, GAD1, GALK1, GALNT14, GALNT17, GALNT18, GALNT9, GAS2, GAS7, GBE1, GCNT1, GCNT4, GDA, GDAP1L1, GDPD5, GEMIN7, GFPT1, GFRA2, GFUS, GGCT, GGT7, GIMAP8, GINS3, GLB1L3, GLCE, GLIPR1, GLMN, GLRA3, GLRB, GLRX2, GLRX3, GLS, GLS2, GLT1D1, GMPPB, GMPR2, GNA15, GNAI1, GNG2, GNG3, GNPDA1, GOT1, GOT2, GPAA1, GPD1, GPI, GPR12, GPR158, GPR22, GPR3, GPR34, GPR63, GPR85, GPR88, GPRASP2, GREM2, GRIA1, GRIA2, GRIA3, GRIN1, GRIN2A, GRIN3A, GRM1, GRM2, GRM5, GRM7, GRM8, GSK3B, GSS, GSTO1, GUCY1B1, GULP1, H2AC25, HACD1, HAGH, HAPLN1, HAPLN4, HBQ1, HCCS, HCN1, HCST, HDAC9, HEATR5B, HECW1, HENMT1, HERPUD1, HHIP, HINT1, HIPK4, HK1, HLA-DMB, HLA-DPA1, HLA-DPB1, HLA-DRA, HLA-DRB1, HLF, HMGCLL1, HMGCR, HMGCS1, HMOX2, HOMER1, HOMER2, HPCA, HPRT1, HPS6, HRH2, HS3ST2, HS3ST5, HS6ST2, HS6ST3, HSPA12A, HSPA8, HSPB3, HTR1E, HTR2A, HTR2C, HTR5A, HUNK, HYKK, IARS1, ICA1, ICAM5, IDI1, IER2, IER5, IGFBP2, IGFBP3, IGFBP6, IGSF3, IL12RB2, IL18, IL34, IMMT, IMPA1, INA, INHBA, INO80C, INPP4A, INPP5F, INPP5J, INSIG1, IPCEF1, IQCC, ISCA1, ISLR, ITFG1, ITGA3, ITGB1BP1, ITPA, ITPR1, JAKMIP1, JAZF1, JMJD4, JPH1, JPT1, JUNB, KALRN, KANK4, KCNA1, KCNA3, KCNAB1, KCNB1, KCNB2, KCNC1, KCNC2, KCND2, KCNF1, KCNG3, KCNH1, KCNIP3, KCNIP4, KCNJ11, KCNJ12, KCNJ3, KCNJ4, KCNK1, KCNK10, KCNK2, KCNK4, KCNQ5, KCNS1, KCNT1, KCNV1, KCTD8, KHDRBS2, KHK, KIAA0513, KIAA1549, KIF12, KIF17, KIF3C, KIF9, KIFAP3, KLC1, KLC2, KLF10, KLHDC1, KLHDC3, KLHL12, KLK5, KNCN, KRT17, KRT222, KYAT3, L1CAM, LAMB1, LANCL1, LAPTM5, LARGE1, LARP6, LBH, LCLAT1, LCP2, LDAF1, LDB2, LDB3, LDHA, LDOC1, LGI2, LGI3, LGMN, LINGO1, LMCD1, LMO4, LMTK2, LNX1, LPAR6, LPCAT2, LPCAT4, LPGAT1, LRATD1, LRFN2, LRFN3, LRFN5, LRP11, LRPAP1, LRRC4, LRRC40, LRRC55, LRRC7, LRRC8B, LRRK1, LRRN2, LRRTM1, LRRTM3, LRRTM4, LRTM2, LTC4S, LYNX1, LYSMD2, LZTFL1, MAD2L1BP, MADD, MAEA, MAGED1, MAGEE1, MAGEH1, MAGEL2, MAGIX, MAL2, MAN1A1, MANSC1, MAP10, MAP1LC3A, MAP2K1, MAP2K4, MAP2K5, MAP2K6, MAP3K12, MAP6D1, MAPK13, MAPK9, MAPRE3, MARCHF4, MARK1, MARS2, MASTL, MATCAP2, MB21D2, MBLAC1, MBOAT7, MCAM, MCAT, MCEE, MCHR1, MCHR2, MCOLN1, MCTP1, MDH1, MDH1B, MDH2, ME3, MECOM, MECR, MEF2A, MEF2C, MEF2D, MET, METTL13, MEX3B, MFAP4, MFSD6, MGP, MICAL2, MICU3, MIGA1, MKRN1, MKX, MLIP, MLLT11, MLYCD, MNMIP1, MOAP1, MOGS, MORF4L2, MOSPD1, MPEG1, MPP1, MPP7, MPPED1, MRAP2, MRM3, MRPL2, MRPL36, MRPL37, MRPL45, MRPS12, MRPS27, MRPS30, MRTFB, MSC, MTCH1, MTHFD1L, MTMR12, MTMR4, MTMR6, MTMR7, MTUS2, MTX2, MUC12, MYADM, MYADML2, MYH11, MYL9, MYLK4, MYO15A, MYO5B, MZT1, NAA30, NACAD, NAF1, NANS, NAP1L2, NAP1L5, NAPA, NAPB, NAPG, NBEA, NCALD, NCDN, NCEH1, NCOA7, NCR3LG1, NDC1, NDEL1, NDFIP1, NDFIP2, NDN, NDRG3, NDRG4, NDST3, NDUFA10, NDUFA9, NDUFAB1, NDUFAF4, NDUFB6, NDUFC2, NDUFS2, NDUFV1, NDUFV2, NECAB1, NECAP1, NECTIN1, NEFH, NEFL, NEGR1, NELL1, NELL2, NETO1, NETO2, NEUROD6, NGEF, NHLRC1, NIBAN1, NICN1, NINJ2, NIP7, NIPSNAP1, NIT2, NKAIN1, NKAIN2, NKRF, NLE1, NLK, NME1, NMNAT2, NNAT, NOMO2, NOXA1, NPM3, NPTN, NPTX1, NPTX2, NPTXR, NPY, NR4A1, NR4A2, NR4A3, NRBF2, NRBP1, NRG1, NRGN, NRIP3, NRN1, NRXN3, NSF, NSG1, NSG2, NTMT1, NTN4, NTN5, NTNG1, NTSR1, NUAK1, NUDCD3, NUDT11, NUDT14, NUDT15, NUDT18, NUDT2, NUDT4, NUP85, NWD2, NXPH3, OAS1, OAZ3, OCA2, OCEL1, OCIAD1, OCIAD2, OCRL, OGDHL, OGN, OLA1, OLFM1, OLFM3, OLFML2B, OLFML3, OLR1, OPCML, OPN3, OPRK1, OPRL1, ORC5, OSBPL10, OSBPL3, OSCP1, OSTF1, OSTM1, OTOGL, OTUB1, OTUB2, OTULINL, OXCT1, OXCT2, OXR1, OXSM, P2RX5, P2RY12, P2RY13, PABPC1L2A, PABPC1L2B, PAFAH1B1, PAH, PAK1, PAK5, PAM, PANK1, PANK4, PARM1, PARS2, PARVB, PCDH1, PCDH19, PCDH20, PCDH8, PCDHAC2, PCMT1, PCOLCE, PCP4, PCP4L1, PCSK1, PCSK2, PCYOX1L, PDCD2L, PDE1A, PDE1B, PDE2A, PDIA5, PDK1, PDK3, PDP1, PEBP4, PELI3, PENK, PEX11B, PFKP, PFN2, PGAM1, PGAM5, PGAP1, PGBD5, PGK1, PGM2L1, PGM5, PGRMC1, PHYHIP, PI4KA, PICK1, PIGB, PIGL, PIGT, PIH1D1, PILRA, PIM2, PIN1, PIP4K2C, PIP4P1, PITHD1, PITPNB, PJA1, PJA2, PKM, PLBD2, PLCH1, PLCL2, PLCXD3, PLD3, PLEK, PLEKHB2, PLK2, PLK3, PLN, PLPPR4, PLPPR5, PNCK, PNMA1, PNMA2, PNMA3, PNMA6A, PNMA8A, PNMA8B, PNMT, PNOC, POLR3K, POMZP3, POP7, POPDC3, PPEF1, PPIP5K1, PPL, PPM1E, PPM1H, PPME1, PPP1CA, PPP1R14C, PPP1R2, PPP2R5D, PPP3CA, PPP3CB, PPP3R1, PPP4R4, PPP5C, PRAG1, PRDM10, PRDM8, PREP, PREPL, PRICKLE1, PRKACA, PRKACB, PRKAG2, PRKAR1B, PRKAR2B, PRKCD, PRKCE, PRKCG, PRKCI, PRKN, PRMT8, PRPF19, PRPH2, PRPS1, PRPS2, PRR16, PRRT1, PRRT3, PRSS12, PRSS23, PSEN2, PSMA1, PSMA6, PSMB5, PSMC6, PSMD13, PSMD8, PSMG1, PSMG3, PSPC1, PTDSS1, PTER, PTGER3, PTGES, PTGES2, PTGIS, PTGS1, PTGS2, PTPN3, PTPN5, PTPRK, PTPRN, PTPRN2, PTPRO, PTPRR, PTPRT, PWWP3B, PYCARD, QPCT, QSOX1, RAB11FIP5, RAB12, RAB15, RAB33A, RAB35, RAB37, RAB39B, RAB3A, RAB3C, RAB40C, RAB6B, RAB6D, RAB9B, RABGGTA, RABIF, RAD1, RAD18, RAE1, RALYL, RAMP3, RAN, RANGAP1, RAP1GAP, RAP1GAP2, RAP1GDS1, RAPGEF5, RAPH1, RARB, RASAL1, RASGEF1B, RASGRF1, RASGRF2, RASGRP1, RASGRP2, RASL11A, RASL11B, RASSF5, RBFOX1, RBM20, RBM24, RBM3, RBP4, RCAN2, RCN2, RDH12, RDH13, RDH14, REEP1, REEP5, RELL2, RELN, REPS2, RERGL, RET, RETREG2, RFC2, RFC3, RFC5, RFK, RFPL2, RFTN1, RGMB, RGS1, RGS2, RGS4, RGS6, RGS7, RGS7BP, RHBDD2, RHEBL1, RHOBTB1, RIIAD1, RIMBP2, RIMKLA, RIMS3, RIPPLY2, RMND1, RNASEH2B, RND1, RNF11, RNF112, RNF128, RNF14, RNF145, RNF175, RNF187, RNF19B, RNF26, RNF41, RNF8, RNLS, ROBO2, RPGRIP1L, RPH3A, RPL39L, RPRML, RPS6KA1, RPS6KL1, RRAGA, RRP1, RRP9, RSAD2, RSPH4A, RSPO2, RTBDN, RTN1, RTN3, RTN4, RTN4R, RTN4RL1, RUSC1, RWDD2A, RXFP1, SAE1, SAMD12, SARS2, SASH3, SATB2, SCAI, SCAMP1, SCAMP5, SCAND3, SCG2, SCG5, SCN1A, SCN1B, SCN2B, SCN3B, SCN4B, SCN8A, SCOC, SCPEP1, SCRT2, SDHAF1, SEC14L5, SEC16B, SEC22A, SEC23A, SEC24D, SEC61A2, SEH1L, SELENOI, SELPLG, SEMA3C, SEMA3E, SEMA4F, SEMA7A, SERAC1, SERINC3, SERPINF1, SERPINI1, SERTAD4, SETD4, SEZ6, SEZ6L2, SF3B5, SFRP2, SGPP1, SGPP2, SH2D5, SH3BGRL2, SH3BP1, SH3GL2, SIDT1, SIGLEC10, SIK1, SKAP2, SKIC8, SLA, SLC10A4, SLC12A5, SLC16A14, SLC17A6, SLC17A7, SLC17A9, SLC1A1, SLC1A6, SLC22A17, SLC24A2, SLC25A11, SLC25A12, SLC25A14, SLC25A16, SLC25A17, SLC25A26, SLC25A27, SLC25A3, SLC25A32, SLC25A4, SLC25A40, SLC25A44, SLC27A2, SLC27A4, SLC29A1, SLC2A13, SLC2A3, SLC2A6, SLC30A3, SLC30A9, SLC32A1, SLC33A2, SLC35A2, SLC35F3, SLC36A1, SLC38A1, SLC39A10, SLC39A3, SLC41A2, SLC45A1, SLC4A10, SLC4A8, SLC60A1, SLC67A1, SLC6A15, SLC6A17, SLC6A7, SLC71A1, SLC7A14, SLC7A4, SLC7A8, SLC8A2, SLC9A1, SLC9A6, SLCO2A1, SLIT1, SLIT2, SLIT3, SLITRK1, SLITRK5, SLN, SMAP2, SMIM43, SMPD3, SMYD2, SMYD3, SNAP25, SNAP91, SNCA, SNRPB, SNRPN, SNU13, SNURF, SNX10, SNX17, SNX25, SOCS2, SORBS2, SORCS1, SOSTDC1, SPA17, SPATA2L, SPCS1, SPCS3, SPEF1, SPHKAP, SPINT2, SPON2, SPRN, SPRYD3, SPTSSB, SQLE, SRD5A1, SRD5A3, SRPRA, SST, SSTR1, SSTR2, ST6GALNAC5, ST8SIA3, ST8SIA4, STAMBPL1, STAR, STARD5, STAT4, STIMATE, STK16, STK32C, STK39, STMN1, STMN2, STMN4, STOML1, STRC, STRIP1, STS, STX1A, STXBP1, STXBP5, STXBP5L, SUB1, SUCLA2, SULF1, SULT1A1, SULT4A1, SUMO3, SUSD1, SUSD4, SV2B, SVOP, SYN1, SYN2, SYN3, SYNDIG1, SYNGR1, SYNGR3, SYNJ1, SYNPO2, SYNPR, SYP, SYT1, SYT11, SYT12, SYT13, SYT2, SYT4, SYT5, SYT6, SYT7, TAC1, TACR1, TADA1, TAFA1, TAFA2, TAGLN, TAGLN3, TAMALIN, TARBP1, TASP1, TBC1D25, TBC1D9, TBCC, TBR1, TC2N, TCEAL7, TCEANC, TENM4, TESC, TESPA1, TET3, TGFBI, THOC3, THOC5, THOC6, THY1, TIAM2, TIMM17A, TIPRL, TKFC, TM2D3, TM6SF1, TM9SF2, TMED3, TMEFF1, TMEFF2, TMEM109, TMEM121, TMEM121B, TMEM130, TMEM132D, TMEM14A, TMEM151A, TMEM160, TMEM163, TMEM169, TMEM17, TMEM177, TMEM196, TMEM35A, TMEM38A, TMEM59L, TMEM62, TMEM63B, TMEM63C, TMEM64, TMEM65, TMEM70, TMEM74, TMEM86A, TMTC1, TNFRSF21, TNFSF10, TOLLIP, TOMM20, TOMM70, TOR1A, TPBG, TPI1, TPM1, TPRG1L, TPX2, TRAM1L1, TRAPPC4, TRAPPC6B, TREM2, TRHDE, TRIM17, TRIM3, TRIM32, TRIM36, TRIM37, TRIM54, TRPC6, TRPM2, TRUB1, TSNAX, TSPAN13, TSPAN2, TSPYL1, TSPYL4, TTC19, TTC39A, TTC9, TTC9B, TTC9C, TUBA1A, TUBA1B, TUBA4A, TUBA8, TUBB, TUBB2A, TUBB3, TUBG1, TUBGCP5, TUSC3, TVP23A, TWF2, TYW2, UAP1, UBASH3B, UBE2E2, UBE2O, UBE2QL1, UBE2T, UBE2V2, UBL4A, UBL7, UBQLN1, UBR3, UCHL1, UCK2, ULK4, UNC13A, UNC5A, UNC5D, UQCC1, UQCRFS1, USP43, USP5, UTP18, VAMP1, VAMP2, VAT1L, VAX1, VCPKMT, VDAC1, VGF, VILL, VIPR1, VIT, VKORC1L1, VMP1, VPS26B, VPS33A, VPS35, VPS50, VRK1, VSIG4, VSNL1, VSTM2A, VSTM2L, VWC2, VWCE, WARS1, WASF1, WDR18, WDR25, WDR46, WDR47, WDR7, WDR86, WNT10A, WNT10B, WNT2, WRAP53, WSCD2, XK, XTBD1, YARS1, YIPF5, YPEL4, YWHAB, YWHAG, YWHAH, YWHAZ, ZBTB22, ZC3H10, ZCCHC12, ZDHHC23, ZFP64, ZFP69, ZFYVE27, ZMAT4, ZNF184, ZNF235, ZNF25, ZNF26, ZNF329, ZNF365, ZNF385B, ZNF418, ZNF454, ZNF48, ZNF488, ZNF593, ZNF689, ZNF831, ZNHIT2, ZSCAN1, ZWILCH
